Source: Rummagene, which extracts columns of genes from supplementary tables. Genes are given as human symbols even where the study used another organism, and not in the table's order.

Genes (415): A4GALT, ABCA12, ABCD3, ABCG2, ABHD11, ACAA1, ACOX1, ACTC1, ADAMTSL4, ADGRG1, AHNAK, AKAP12, AMD1, AMPH, ANGPT1, ANKRD6, ANXA1, ANXA4, ANXA6, AP1M2, AP5B1, APOBEC3C, ARFIP1, ARHGAP27, ARHGEF16, ARHGEF3, ARL15, ARRDC1, ASPM, ASS1, ATP1A2, B3GAT1, B3GNT5, BAG6, BAMBI, BARX2, BIK, BMERB1, BMP5, BMP7, BSPRY, C6orf132, C6orf47, CAPN1, CARD11, CAST, CBLN1, CCDC125, CD109, CD200, CD82, CD9, CDCP1, CDH1, CDH4, CDH6, CDIN1, CDK14, CFAP97, CHAC1, CHCHD2, CHRDL1, CLDN3, CLDN4, CLDN7, CNKSR2, CNR1, CNTN1, CNTNAP1, COBL, COL17A1, COL19A1, COL9A1, COMT, CPNE3, CPXM1, CPXM2, CRABP1, CRB3, CRISPLD2, CRYL1, CSMD2, CSNK2B, CXCL12, CXCL14, CYP2S1, CYSTM1, DACH2, DBNDD1, DDI1, DENND1C, DENND2A, DGAT1, DHRS3, DLX3, DLX5, DNM2, DOCK8, DOK4, DPYSL3, DSC2, DSC3, DSG1, DSG3, DSP, DUSP10, DXO, EBF1, ECHDC2, EFEMP1, EFNA1, EGFLAM, EHMT2, ELF1, ELF3, EMP1, ENPEP, EPCAM, EPHA1, EPHA3, EPHA7, EPS8L2, ESRP1, ESRP2, EYA4, EZR, FABP3, FAM163A, FBLIM1, FBP1, FERMT1, FGFBP1, FKBP5, FLVCR2, FNIP2, FOXD3, FOXO4, FRMPD1, FZD1, GAB2, GALNT3, GALNT8, GATA3, GBGT1, GFPT2, GGTLC2, GLUD2, GM2A, GMPR, GNAS, GNG11, GPANK1, GPR83, GPR87, GPRC5A, GPRC5C, GPRIN3, GRIN2D, GRM7, GSE1, GUCY1A1, H1-1, HAND2, HEBP1, HERC5, HERC6, HEYL, HLA-G, HLTF, HMOX1, HOOK2, HPS1, HS3ST2, HSPA1A, HYDIN, IGFBP5, IGSF10, INPP5D, IRF6, ISL1, ITGA8, JAM3, JUP, KCNH7, KCNH8, KCNJ8, KCNN4, KCNS1, KCNV1, KDF1, KIAA0040, KIAA1217, KIAA1755, KIF15, KIFAP3, KLF5, KREMEN1, KRT15, KRT18, KRT19, KRT7, KRT8, KRT80, LAMC2, LAMC3, LAMP5, LIX1L, LMO7, LPIN2, LRATD1, LRFN5, LRIG1, LRRC7, LSM2, LSR, LURAP1L, LY6G5B, LYPD3, LYPD6B, MACC1, MANSC1, MAP3K5, MAP7, MAPK13, MARVELD3, MET, MFAP5, MFSD6, MITF, MN1, MORC4, MPHOSPH9, MPP1, MPPED2, MPZL2, MSGN1, MSX2, MTCL3, MUC15, MUSTN1, MYD88, MYLIP, NECAB2, NECTIN4, NELFE, NEUROG1, NFE2L3, NKX6-1, NLGN3, NOTCH3, NOVA1, NRK, NUDT11, NUP210, NWD2, OBSL1, OCLN, ODAD2, OVOL1, OXR1, P2RY6, PACSIN3, PALD1, PARP8, PCDHGA10, PCDHGB7, PCDHGC3, PCDHGC4, PDGFA, PDGFD, PDGFRB, PDK4, PDLIM4, PHLDB3, PI15, PKNOX2, PKP2, PKP3, PLA2G4A, PLAAT3, PLCXD3, PLEKHA7, PLSCR3, PMEL, POLD4, POMZP3, POSTN, POU3F2, POU4F1, PPL, PPM1H, PPP1R3B, PRDM12, PRKCB, PRKCZ, PRLR, PRR9, PRRC2A, PRSS16, PRSS35, PSME1, PTGS2, PTHLH, PYCR1, QPCT, QRFPR, REC8, RFX4, RHOBTB2, RHOV, RIPK4, RNF43, RPA4, RPS4Y1, S100A16, S100P, SACK1F, SATB1, SCN8A, SCNN1A, SCP2, SCRG1, SDC2, SDC4, SFN, SH2D3A, SH2D4A, SH3BGRL2, SH3YL1, SHANK1, SKIC2, SLC16A10, SLC16A13, SLC16A2, SLC16A3, SLC27A6, SLC38A5, SLC40A1, SLC4A4, SLC6A20, SLC7A3, SLCO2A1, SNTB1, SNX27, SOX15, SOX8, SPINT1, SPINT2, SPTLC3, SSX2IP, ST14, ST6GAL2, STARD10, STEAP3, STOX2, STS, SYNGR2, SYNPR, SYT1, TAC3, TACSTD2, TAF1A, TAFA1, TAFA5, TBC1D9, TBX2, TBX3, TES, TGFBR3L, THSD7A, TINCR, TJP2, TM7SF2, TMBIM1, TMC5, TMEM106B, TMEM108, TMEM132C, TMEM200C, TMEM54, TMEM79, TMSB15A, TMT1A, TMTC1, TNFRSF1B, TPD52, TPD52L1, TRABD2B, TRIB2, TRIM38, TRIP10, TRPM3, TSPAN18, TTPA, TUBB2B, TUFT1, UCP2, UNC5B, VARS1, VASH1, VEGFB, VSTM4, VWA2, WASF3, WFDC2, WNT2B, ZEB1, ZIC1, ZIC2, ZIC3, ZNF117, ZNF165, ZNF273, ZNF37A, ZNF492
Column: 41467_2025_65703_MOESM6_ESM.xlsx-Fig_7g-Differentially-expressed_genes_LAMA2_Ex3_KO_vs_Control

Paper: PMC12661008
